Gene lists read by software from the paper's tables and supplementary files (Rummagene). Names were converted to human gene symbols, whatever the organism studied; row order is not kept.

Genes (28): ADAR, CD244, CD274, CISH, CNTFR, CXCL10, GZMA, GZMB, GZMH, HHLA2, HLA-DQB1, IFNG, IFRD1, IL15, IL1A, IL1B, IL2RB, IRF1, IRF4, MADCAM1, MPL, NR4A1, PVR, SP110, STAT1, TAP1, TNFSF13, ULBP1
Column: mmc1.xls-LUADGroupUBIQ_immune_sig_genes-Table_S1_Immune_genes_significantly_differentially_expressed_in_lung_adenocarcinomas_with_HLA_LOH_vs_without_HLA_LOH
Caption: See also Figure S5 and **Table S1**  Table S1. Immune Genes Significantly Differentially Expressed in Lung Adenocarcinomas with HLA LOH versus without HLA LOH, Related to Figure 5

Paper: PMC5720478
